Gene lists read by software from the paper's tables and supplementary files (Rummagene). Names were converted to human gene symbols, whatever the organism studied; row order is not kept.

Genes (903): B2M, ATP2A2, FBH1, DRG1, IPO9, ESRP1, FUBP3, CAPN2, FKBP2, GPS1, DNAJC10, RENBP, ARL3, TFF3, FBLN5, DCN, MCCC2, SMG6, BCAT1, PPIC, PAM, NECAP2, EIF2S3, RABGAP1, GBP4, PCMT1, TM9SF3, TSLIG3A, PIR, EPS8L1, CRABP2, IPO5, PSME2, MX2, MYL6, COL6A2, CCDC25, TF, EIF3M, RBP4, GPX3, NTPCR, SPTLC1, TRIM25, DPP3, USP7, CPSF3, IPO7, IGF2BP3, GLUL, NDUFB9, SRPRA, ACTG1, GBP1, PGD, ACAA1, MX1, CYSTM1, PRELP, SEC23B, SRSF2, PFN2, VPS45, LDHB, NDUFS6, TMSB10, CUL3, EIF3E, PRPSAP2, EML2, LTBP4, CLTC, GSTM4, ELP2, DDAH2, SSU72, RTCA, RPL21, CD74, GNG12, SORBS1, SUMO1, SLC34A2, COX4I1, SF3B2, TBXAS1, YKT6, PRKDC, NDRG1, HSPA4, OAS3, RPS14, EIF2B1, LONP1, FERMT3, ERO1A, SPR, SCAMP3, HSPE1, MMAB, DFFA, PCBD1, CASP8, INTS3, CRIP2, MIEN1, MRC2, GALE, PSMB6, TNPO1, NUP205, APOD, NCAM1, RPL31, HK1, PIGT, TPP2, EPRS1, DPT, IWS1, RPL9, DYNLT1, EFL1, DIP2B, CRYAB, EIF4G1, MRPL24, POC1B-GALNT4, PLEKHO2, MFAP4, EFTUD2, GCSH, LCP1, CPSF2, EXOC4, ITGB2, NID2, ADH1C, ALDH1A1, PIGR, MYDGF, SEC11C, CMBL, ZMPSTE24, GARS1, SARNP, SCARB2, PLS1, XPO5, PSMD4, XPNPEP1, EIF2S2, OTUB1, LMOD1, BAG3, RPN2, ENSA, BET1, SERPINA1, CASP6, TFCP2, CHMP2B, TUBB, STX18, PRKCA, CES1, CUL4A, DES, TNS1, COL1A1, RELA, LIMS1, XTBD1, PFDN1, RER1, MFAP5, PRKAB1, SEC24A, CGNL1, EPB42, COPS3, MYO1D, RABGGTB, TMEM167A, CIAPIN1, PLBD1, RAD23A, HID1, SEL1L, HEATR3, UBA7, AKR1B10, CYBB, TGFBI, ERAP2, UFM1, STT3B, ELMOD2, CRIP1, ARF5, CNP, ALDH3A2, PMPCA, S100P, GDF15, DCTN4, RIGI, PREP, TRADD, SMTN, RPS25, CBR3, COL6A1, SND1, APEX1, TUBB1, ERGIC1, DAG1, SEPTIN1, PPP2R1A, QARS1, TPM1, MTFR1L, CTSC, ECPAS, COMT, RPL14, MCM2, ARHGEF2, FKBP1A, SLC25A3, LMAN2, PDLIM7, IFIT1, INTS14, AFG3L2, DDOST, NAT10, RPS19, CROCC2, VARS1, SYNGR2, TARS1, TIMM50, SOD3, TPSAB1, AGPS, ATP5MG, SEC11A, EHD2, ATP2C1, LTF, PLTP, CRMP1, SLC25A5, ATP13A1, RPL28, MFN1, BLVRA, RPL5, MAN1B1, SEC61G, FBXO6, ASB15, STMN1, CCDC50, LGALS3BP, HNRNPK, NUP85, INPP1, MLEC, RIC8A, ASPH, MAN2B2, PHF5A, SGPL1, HSD17B4, PES1, SLIRP, SH3GL1, HLA-B, COPS8, NUBP2, ATP5F1D, PRKAR2B, AGR2, PARK7, SNU13, DHX9, MRPL17, SFXN1, PYGL, SETD3, HECTD4, SDCBP2, AOC3, LTBP1, HMGB3, GLG1, TMED7-TICAM2, GBF1, PPP1R7, ATP5ME, LAP3, ZFR, BTN3A3, TRAPPC8, PDS5A, GRK2, NASP, EIF3D, FBXO22, SERPIND1, ATP6V0D1, DHRS7, GCC2, PSMD12, FKBP10, XPO7, HEBP2, MCCC1, PRKCD, PROCR, COPB2, HK2, MYOF, ARPC3, SELENOH, RPP30, ATIC, PTBP3, PAIP1, MSH2, H2AZ2, PBDC1, SERPINC1, NDUFS5, NUP188, STAT3, SFRP1, SSR4, HSPH1, ADH1B, NDRG2, FKBP11, CKB, CARS1, PLCD1, SLFN5, QPRT, VNN1, PDIA2, ELANE, PARP14, WFDC11, GALNT2, PDLIM3, PFKL, GOLM2, RCN1, ICAM1, CTSL, CC2D1A, TRIM21, CYP20A1, CASP3, PRPF4, CSRP1, PSMB9, ITGA2B, LYPLA2, FBLN2, NSFL1C, PIN4, MCM3, EMC1, RPS15A, MYO1F, PPP1R1B, CXADR, CAPS, RPF2, ALPL, ACTB, PLEKHA5, HDGFL3, SMAD4, TPD52L2, EMC3, RPS13, BAX, CAD, PSMD1, TOMM70, UNC93B1, PGM2L1, RNASE3, TST, BAG2, SART3, DARS2, ARL8B, PTGDS, SNRPB2, TMTC3, DHX15, PRPS2, AHSA1, ACTN1, SLPI, EIF3L, FLNA, PGM5, TEKT5, FARS2, ALG6, VKORC1L1, FHL1, NAA15, RAB27B, USP14, HSPBP1, FABP3, USP5, TMSB4X, TAS2R40, TXNDC12, HCLS1, IFIH1, LNPEP, GCLC, PTRHD1, HLA-DRB1, NARS1, EIF2AK2, PITPNB, KLC1, FAM114A1, DMBT1, LAMB2, HNRNPH3, GSN, ZFP36L1, SRI, DUT, BTF3, KATNAL2, RPL22L1, ISG15, GFPT1, RAB29, SLC25A6, PPP2CA, MT-ATP6, COPB1, OGFR, GBP5, INTS13, MT-CO2, RRAS, RRP9, UBA6, GALNT1, NIT1, SUCLG1, HLA-A, H1-0, VWF, CRLF3, ARFGEF1, PSMB10, H2BC13, AIMP2, CSTF3, RB1, ATP5MF-PTCD1, YY2, MUC2, GRN, POR, PTGR1, OGN, ARMCX3, H1-10, ABCD3, IFIT3, TCIRG1, MPO, EPCAM, CDK2AP1, NCK1, HM13, SDF4, COPG1, TMEM258, SQOR, JPT2, DDX6, PHYHD1, SPARCL1, CCDC124, CYB5R1, TALDO1, GAK, CA12, LGALS3, RPL23A, CDC42, ZC3HAV1, TAPBP, TMED3, DNAJC17, MAPRE1, IMPACT, HPGD, SMS, ERGIC2, TFRC, KIF5B, RPS3A, TP53BP1, ASPN, PSAT1, CKMT1A, TAF15, LETM1, ACP2, DERL1, PITRM1, PSMD10, PRKCSH, OSBP, AKR1C3, PRP4K, SLC16A3, MGAT1, LYPLA1, COL14A1, H1-5, CAMP, ABCE1, ARFGAP3, SLC12A2, MRPL38, FTL, POTEE, PACSIN2, SERPINB7, RAB19, LSM3, ARL1, MARS1, EEF2, OSTC, HSD17B12, UGGT1, ARMC10, ASNS, SRM, APOC3, GTF2I, OAS2, CAV1, PDLIM4, XPO1, COPZ1, ITGB3, EXOC1, SERPINB9, CSE1L, GALNT7, AFAP1L2, EXOC5, COL15A1, MYO6, HMG20A, MMUT, PLD3, ARF1, EIF3A, THOP1, ACAA2, APCS, VPS13C, LAMA4, TUBB8, KIAA1217, CHMP4B, MYBBP1A, CSTB, WBP2, BYSL, EEFSEC, RDH10, MYH11, RPL36, RNPEP, CNN1, TGFB1I1, PURB, FLAD1, VAV2, CCT7, VPS26C, ELMO2, CDH13, RBM25, F9, ITM2B, TPD52L1, SRPRB, ACTR1A, ENG, NT5C3A, FDPS, SCRIB, DDX39A, VPS37B, MAGOH, ABCC3, DNAJB2, ATP1B3, CYB5A, NIBAN2, SURF4, IVNS1ABP, ATXN10, TAGLN, MIX23, IFI44L, ADIPOQ, RAB13, DNM1L, ATXN2, COX5B, MSH6, ATP2B1, PGRMC1, GNPNAT1, RPS18, LMAN1, PRMT1, RHOT2, SSR1, LXN, PRPF8, SPCS2, PSMB5, EIF3G, SBSPON, HDDC2, NAMPT, PRKACB, NELFB, CAVIN1, RARS1, QPCT, CNOT1, SLC3A2, RPS20, NIPSNAP2, PALMD, COMMD3, DNAJC11, RPL8, ECI2, FCGBP, CMA1, TNXB, CYBC1, UBTF, GSDMD, ALOX5AP, RAB1B, PLEK, PPP1R12B, LCN2, CPA3, MXRA7, MAP3K20, BST2, NPEPL1, CYRIB, THYN1, IL4I1, TAP2, RNF213, PEX11B, EPS15, DMD, AKR1C2, CTTN, CDC27, AMBP, ACTA2, PPP4C, ARHGDIA, NID1, SLMAP, DOCK2, FASN, DCTD, HMGB1, ATP6V1F, PARP9, COPA, RPL18A, UFD1, SUB1, ACTR2, ADPGK, AZGP1, PAWR, NUP210, CPD, PTPN6, IARS1, CORO1A, CLUH, NSUN2, CD82, TYMP, MUC5AC, DNMT1, JCHAIN, RETN, EGFR, BLOC1S3, EPX, MAD2L1, USP39, SLC25A10, AP3D1, POLR2B, SPRYD4, FSTL1, IL15RA, KANK2, S100A13, FAM120A, COL6A3, BID, SYNPO2, ACOT13, MAP7, SYNE2, SORBS3, SELENOM, LIN7C, PABPC4, H3C15, ASCC3, LUM, ABHD16A, DYNC1H1, WARS1, ACOT2, TUBB4B, NDUFS4, RPN1, MOGS, RPL13A, PTPA, SAMHD1, H3C1, PSMD13, QSOX1, BLVRB, LYZ, SNRNP200, UBR4, SP100, OXSR1, ATP5PO, SORT1, GCN1, HEATR5A, ANK1, MYO18A, CAND1, PLIN4, IDH2, APOH, STAT1, NUP160, LARS1, LSS, LGALS9, API5, EIF1AX, PSMB4, NCLN, RPL24, GFUS, CYFIP1, MAN1A2, RPS6KA1, WFDC2, MYLK, RAB10, ME1, RRP12, MGST3, KYNU, PWP1, STT3A, TAP1, LEFTY1, CAVIN3, EDF1, LSM7, ACTR3, IQGAP2, TM9SF2, CLINT1, ESYT1, ACLY, ALDH3A1, NUP133, MT-ND2, BCKDHA, VDAC3, THOC2, TIPRL, NDUFB7, PPIB, TXN, MYL9, CKAP5, IPO4, UBE2L6, TOP2B, CA1, MECP2, ISOC2, HSPB6, DPM3, MRTO4, UBE2M, GRPEL1, PSMD3, AP2A1, LRG1, PFAS, MACF1, KPNB1, COG3, LGALS1, LMNA, UBE2Z, GOLGA4, PTPN1, NBAS, VCAN, LARP1B, ARPC5L, SSR3, FLNC, CD109, IFI44, MUC5B, TNFAIP2, CAVIN2, NOP58, UBE2I, NHERF1, HLA-DRA, PTPRC, PLSCR1, CALML5, RAB1A, CSNK1A1, S100A4, CD38, ADIRF, SEC24D, CAB39, CTPS2, FAU, SEC63, RSU1, ETV6, RPL17, ADAR, UCHL1, STC1, ARL6IP5, HLA-G, TTC9C, ATG7, RPL4, LDHA, FABP4, CLTA, TLN2, NUDT2, CERT1, MZB1, NQO1, TMED9, IDE, SNCA, RNF40
Column: Supplementary_Data2.xlsx-Table_SII-Unnamed_1
Caption: 579 proteins were significantly up-regulated and 346 proteins were significantly down-regulated (Tables II and **SII**)  Supporting Data

Genes (8): DPT, GAPDH, SLPI, PARP9, PTPN1, SLC34A2, CYB5R1, IFIT3
Column: ol-21-05-12669.nxml--Genes
Caption: type 1 (PTPN1), while down-regulated proteins contained DPT and secretory leukocyte peptidase inhibitor (SLPI) (**Table III**)  Seven differential proteins enriched in bioinformatics analysisIFIT3PARP9CYB5R1PTPN1SLC34A2DPTSLPI

Genes (7): CYB5R1, DPT, SLPI, PARP9, IFIT3, SLC34A2, PTPN1
Column: ol-21-05-12669.nxml--Gene

Paper: PMC8020378
